Paper: PMC5769851
Gene lists read by software from the paper's tables and supplementary files (Rummagene). Names were converted to human gene symbols, whatever the organism studied; row order is not kept.

Column: jkns-61-1-66.nxml--Gene
Caption: identify statistically significant associations with LS. For multiple comparisons, a Bonferroni-corrected p-value of 1.5×10−7 (0.05/3209**4**)  Results of the genome-wide association study showing top 30 SNPs having the highest OR associated with ≥2 disc space narrowingPKIBCHIC2MCTP2IQSEC1KCNK10
Genes (5): IQSEC1, KCNK10, PKIB, MCTP2, CHIC2
